Paper: PMC12089103
Source: Rummagene, which extracts columns of genes from supplementary tables. Genes are given as human symbols even where the study used another organism, and not in the table's order.

Column: Table1.xlsx-Sheet1-Table_S2_28_immune_signature_used_for_ssGSEA
Genes (767): ABAT, ABCA1, ABCB1, ABCD1, ABHD3, ABTB1, ACADM, ACAP1, ACP5, ACTG1, ACTN4, ACTR3, ADA2, ADAM12, ADAM28, ADAM8, ADAMTS12, ADAMTS3, ADCY9, ADGRE1, ADGRE3, ADRM1, AHCYL1, AHCYL2, AHNAK, AHSA1, AICDA, AIF1, AIM2, AKNA, AKR7A3, AKT3, ALCAM, ALDH1A2, ALDH3A2, ALDH9A1, ALOX15, AMPD2, AMT, ANK1, ANKRD22, ANXA5, APOBEC3A, APOL3, AQP3, AQP9, ARHGAP10, ARHGAP15, ARHGAP25, ARL1, ASB2, ASGR1, ASGR2, ATIC, ATM, ATP10D, ATP5F1A, ATP5F1B, ATP5MG, ATP6V1A, ATP6V1B2, AXL, B3GALNT1, B3GALT2, B3GAT1, BACH2, BASP1, BBS12, BCL11B, BCL2, BCL2L1, BCL6, BIRC3, BIRC5, BLK, BMI1, BRIP1, BST1, BST2, BTN2A2, BTN3A2, BTNL8, BZW2, C1GALT1C1, C1QB, C1QC, C1orf162, C1orf54, C2CD4A, C2CD4B, C3AR1, C5AR2, C5orf15, CA2, CALD1, CAMTA1, CAPG, CAPZA1, CARD8, CASP3, CASP5, CASQ1, CAVIN2, CBX6, CCDC88A, CCL1, CCL13, CCL14, CCL18, CCL20, CCL21, CCL23, CCL26, CCL3L1, CCL3L3, CCL4, CCL5, CCNA1, CCNA2, CCNB1, CCR2, CCR5, CCR7, CCR9, CCT6B, CD101, CD109, CD14, CD151, CD160, CD180, CD19, CD1D, CD2, CD200, CD207, CD209, CD22, CD27, CD300E, CD300LB, CD300LF, CD302, CD33, CD36, CD37, CD38, CD3D, CD3E, CD3G, CD4, CD40, CD47, CD48, CD52, CD53, CD55, CD59, CD6, CD63, CD68, CD69, CD7, CD70, CD72, CD79B, CD83, CD84, CD86, CD8A, CD96, CDA, CDC25C, CDC5L, CDC7, CDH2, CDH3, CDHR1, CDK5, CDK5R1, CDKN3, CEACAM3, CEACAM8, CEBPA, CENPF, CETN3, CFHR3, CFL1, CFLAR, CFP, CHRM3, CHST12, CHST15, CLCN5, CLEC10A, CLEC17A, CLEC1A, CLEC4A, CLEC4C, CLEC5A, CLEC7A, CLEC9A, CLIC2, CLIC3, CLTB, CMA1, CMKLR1, CNPY3, CNPY4, CNR1, CNR2, COL23A1, COL4A1, COL4A4, COL5A3, COX7A2L, CPA3, CPM, CR2, CREB1, CREB3L4, CREB5, CRTAM, CRTC2, CRTC3, CRYBB1, CSE1L, CSF1, CSF1R, CSF2, CSF2RA, CSF3R, CSNK2A2, CSRP2, CSTA, CSTB, CTBS, CTPS1, CTSD, CTSG, CTSS, CTSZ, CXCL1, CXCR1, CXCR2, CXCR4, CXCR6, CYBB, CYLD, CYP27A1, CYP27B1, CYRIA, CYTH1, DAB1, DAB2, DACH1, DAPK1, DAPK2, DAPP1, DARS1, DAXX, DAZAP2, DBNL, DCAF12, DDX17, DDX55, DEPDC5, DGKH, DHFR, DLC1, DLEU7, DLL4, DNAJC12, DOC2B, DOCK9, DPP4, DPYD, DRC2, DUSP14, DUSP2, DUSP6, DYNLL1, DYRK2, EGR3, EIF1, EIF3M, EIF4A1, ELMO2, ELMOD3, EMP1, EMP3, ENC1, ENG, ENPP1, ENTPD5, ERBB3, ESCO2, ETS1, EVI5, EXO1, EXOC6, EXOSC9, EZH2, F11R, F12, F13A1, FABP1, FABP5, FADD, FASLG, FBXO30, FCAR, FCER1A, FCER1G, FCGR1A, FCGR2A, FCGR2B, FCGR2C, FCGR3A, FCGR3B, FCN1, FCRL1, FCRL2, FCRL3, FCRL4, FCRL5, FCRL6, FCRLA, FERMT3, FES, FFAR2, FGF18, FGF2, FGF7, FKBP4, FLT3LG, FN1, FOSB, FOSL1, FOXP3, FPR1, FPR2, FRAT2, FRMD4A, FST, FSTL1, FTL, FUCA1, FURIN, FUT4, FUT5, FYN, FZD2, FZR1, GAB3, GABARAP, GASK1B, GATA2, GATA3, GATM, GBP3, GDE1, GEMIN6, GFPT2, GIPR, GLIPR1, GLS2, GLUD1, GM2A, GMPR, GNAI1, GNG7, GNLY, GPR137B, GPR18, GPR183, GPR25, GPR27, GPR65, GPRC5C, GPSM3, GPT2, GPX1, GRB2, GREM2, GRIN1, GSS, GSTA4, GUSB, GZMA, GZMH, GZMK, GZMM, HAL, HAPLN3, HAVCR1, HDAC9, HDC, HDGFL2, HELLS, HEY1, HIGD1A, HIVEP2, HK3, HLA-DMB, HLA-DOB, HLA-DPA1, HLA-DPB1, HLA-DQA1, HLA-DQA2, HLA-E, HNMT, HOXA1, HRH1, HS2ST1, HS3ST1, HSD11B1, HSPA4, HSPA6, HSPB6, HTR2B, HUNK, HVCN1, IARS1, ICAM2, ICAM3, IDH3A, IFI16, IFITM2, IFT80, IGF1, IGF2, IGFBP5, IGSF6, IKZF1, IL10RB, IL12A, IL17A, IL17C, IL17F, IL17RA, IL17RC, IL17RE, IL18BP, IL1RN, IL21R, IL23A, IL26, IL2RB, IL32, IL34, IL3RA, IL4R, IL5RA, ILDR1, INKA2, INPP5F, IRAG2, IRF1, ISM2, ITGA2B, ITGA4, ITGA9, ITGAL, ITGAM, ITGB1, ITGB2, ITGB4, ITIH2, ITK, IVNS1ABP, KANK2, KDM4C, KIF11, KIR2DL1, KIR2DL2, KIR2DL3, KIR2DS1, KIR2DS2, KIR2DS4, KIR2DS5, KIR3DL1, KIR3DL2, KIRREL3, KLF5, KLHL21, KLHL7, KLRC1, KLRF1, KLRG1, KNTC1, KRT23, KRT80, KRT86, L1CAM, LAIR2, LAMC1, LAMP2, LAMP3, LCK, LCORL, LDB3, LGALS1, LGMN, LILRA5, LILRB5, LIME1, LIPA, LMNB1, LONRF3, LRP1, LRRC32, LRRC42, LSP1, LST1, LTC4S, LTK, MAGED1, MAK, MAN1B1, MAPK7, MARCKSL1, MARCO, MBP, MC5R, MDH1, METRNL, METTL21A, MFAP3L, MGAM, MICA, MICAL3, MICB, MINPP1, MLST8, MMD, MMP12, MMP15, MMP25, MNDA, MOCOS, MPL, MPZL1, MRC1, MS4A1, MS4A2, MS4A6A, MSRB1, MYC, MYL6B, NAA16, NCAM1, NCF1, NCOA4, NCR1, NCR2, NDUFB9, NEFL, NFATC2IP, NFKBIA, NIBAN3, NKG7, NME8, NOL11, NOS2, NOTCH3, NPL, NR4A3, NRP1, NRP2, NTRK1, NUCB2, NUF2, OFD1, OGT, OSBPL1A, P2RX5, P2RY10, P2RY14, PARVG, PDCD1, PDCD1LG2, PDCD6, PDE4B, PDE6C, PDGFRL, PDIA4, PDPN, PELO, PGGHG, PHLDA1, PHRF1, PIK3IP1, PILRA, PKD2L2, PKM, PLA2G4A, PLAU, PLEK, PNOC, PNPLA6, PORCN, PQBP1, PRC1, PRDX1, PROK2, PRSS23, PSAP, PSAT1, PSMC4, PTGDR2, PTGER2, PTGES2, PTGIR, PTGS1, PTGS2, PTRH2, RAB1A, RAB27B, RAB38, RAE1, RAET1E, RALB, RARA, RBMS3, RCSD1, RDX, REPS1, RETNLB, RETREG1, RGS1, RGS16, RHOA, RNASE2, RNASE3, RNF125, RNF128, RNF141, RPL37A, RPS24, RPS7, RPS9, RRAGD, RRP12, RTKN2, RUBCN, RUNX2, RYR1, S100A12, S100A4, S100A8, S100A9, SAMSN1, SAV1, SCG2, SDCBP, SEC14L1, SELE, SELL, SELP, SERTAD2, SETD7, SFXN3, SH2D6, SH3KBP1, SIGLEC1, SIGLEC10, SIGLEC14, SIGLEC5, SIGLEC6, SIGLEC7, SIGLEC8, SIGLEC9, SIK1, SIRPA, SIRPG, SIT1, SKAP1, SLA, SLAMF9, SLC15A3, SLC18A2, SLC25A37, SLC35B3, SLC6A4, SLC7A7, SMAD4, SMCO4, SNURF, SORL1, SOX5, SP100, SPCS3, SPIB, SPP1, SRA1, ST3GAL6, ST8SIA4, STAB1, STAC, STAP1, STAT5A, STAT5B, STEAP4, STX4, SYNM, TACSTD2, TAGAP, TAL1, TBX21, TCL1A, TEX264, TFEC, THBD, THUMPD2, TIGIT, TIMM13, TIPIN, TLR8, TLR9, TMBIM6, TMED2, TMPRSS3, TNFAIP2, TNFRSF10C, TNFRSF11A, TNFRSF17, TNFRSF1A, TNFRSF6B, TNFSF14, TNIP2, TOGARAM2, TOX4, TPK1, TRADD, TRAF1, TRAF3IP2, TRAT1, TREM1, TREM2, TREML1, TREML4, TRIB2, TSLP, TXNIP, TYRO3, UBA52, UBASH3A, UBD, ULBP1, UPK3A, UPP1, UQCRB, USP9Y, VCAM1, VIM, VNN1, VNN2, WIPF1, WNT5B, XPO6, XRCC6, YBX2, ZAP70, ZCCHC2, ZCRB1, ZEB2
